Paper: PMC6366456
Source: Rummagene, which extracts columns of genes from supplementary tables. Genes are given as human symbols even where the study used another organism, and not in the table's order.

Column: v1.xml-TABLE_2-Gene
Genes (5): CD36, GP9, MYH9, RASGRP2, RUNX1
